Paper: PMC12363384 (part 17 of 22)
Gene lists read by software from the paper's tables and supplementary files (Rummagene). Names were converted to human gene symbols, whatever the organism studied; row order is not kept.

Column: FSB2-39-e70951-s009.xlsx-DS5_9-Unnamed_6
Genes (445): A2M, ABHD10, ABI3BP, ACADVL, ACTN4, ACTR1A, ADAM10, ADAM12, ADAMDEC1, ADAMTSL4, ADAR, ADGRE5, ADM, ADSS2, AHSP, AIMP2, AKAP8L, AKT1, AKT2, AMDHD2, ANK2, ANK3, APPL2, ARIH1, ARL1, ARL2BP, ARL6IP5, ARSB, ASF1A, ASPA, ATOX1, ATP2B4, ATP5F1C, ATP6V1A, AXL, BAG1, BAIAP2, BBS9, BCAS2, BCL2L1, BDH2, BLOC1S2, BMP1, BOD1L1, BORCS5, BPHL, BRD4, BTF3L4, C6, CAB39L, CALB1, CALML5, CAMK2B, CAND1, CAPN5, CASP3, CCDC110, CCDC171, CCDC22, CCDC25, CCDC93, CCL14, CD14, CD276, CD58, CD74, CD93, CDC42BPB, CDKN2AIP, CDR2L, CEACAM1, CHCHD4, CHMP2A, CHMP3, CHMP4A, CLIP2, CLP1, CNOT10, CNOT7, CNST, COA3, COL11A1, COL5A3, COLEC11, COLEC12, COMMD2, COPG2, COPZ2, CPN1, CRIPT, CRYM, CSAD, CSK, CTBP1, CTBP2, CTNNBL1, CTSL, CTSZ, CUL1, CYGB, DAB2, DCAF7, DCAF8, DDX17, DDX3X, DDX41, DENND4C, DHRS4, DHX16, DHX30, DHX36, DLAT, DNAJB2, DNMT3A, DOCK9, DPP9, DUSP28, DUT, DYM, DYNC1LI1, EFEMP2, EFNB2, EGFR, EIF2B1, EIF2B5, ELOA, EMILIN3, ENPP1, ENPP2, ENPP4, ENY2, ERAP2, ERCC5, EVL, EXOC8, EXOSC7, EXOSC9, F13B, F7, FAM107B, FAM50A, FAP, FBN1, FDX1, FGD1, FGL2, FHL2, FKBP10, FLT4, FN1, FOLR1, FTSJ3, FUBP3, FXR1, FYCO1, GABPB1, GALK2, GALT, GAMT, GBA1, GBP1, GBP6, GCC2, GCLM, GCN1, GGA1, GGA2, GGH, GIT2, GJA1, GLYR1, GMFG, GNAI1, GNAI2, GNAS, GOLGA2, GOLM1, GOSR1, GPLD1, GSKIP, GSN, GSTA1, GUCY2D, HBB, HDAC7, HDGFL2, HEBP2, HEXA, HMGCL, HNRNPH2, HNRNPR, HOOK3, HS1BP3, HSBP1, HSCB, HSD17B11, HSPE1, HSPG2, ICAM1, ICOSLG, IDE, IFIT5, ILKAP, IQGAP1, ISYNA1, ITGB1, ITIH3, ITPKA, ITPKB, KARS1, KDM1A, KPNA3, KYAT1, LAMB1, LAMTOR4, LGALSL, LRRC69, LRRK1, LUC7L, LYAR, LYPLAL1, LYZ, MACF1, MAD1L1, MAGED2, MAN2A1, MAN2B1, MANBA, MAPRE3, MAVS, MBNL1, MCFD2, MCU, MDH1, MDH2, MELTF, MEPCE, MFAP5, MGAT2, MME, MMP2, MOB4, MPHOSPH10, MSH6, MST1, MTX1, MX1, MYH14, MYLK, MYO1D, MYT1L, NAA10, NCAM1, NCBP1, NCBP2, NDUFV2, NECTIN1, NELFB, NEO1, NHLRC3, NKTR, NLE1, NME3, NOAZFP, NOP14, NOTCH2, NOTCH3, NPNT, NSUN2, NT5C2, NUCB2, NUDCD1, NUDCD2, NUDT12, NUDT16, NUMA1, NUP50, NUP62, NXN, OAF, OSGEP, OSTF1, OTUD6B, PAPLN, PAPSS1, PCDH12, PCDH18, PCDHGC3, PDE12, PDLIM1, PELP1, PEX14, PEX19, PFDN4, PFDN5, PFKFB2, PIP4P1, PITRM1, PLCG1, PLEKHO2, PLVAP, POLR2A, POLR2D, POLR2F, PPFIA1, PPM1B, PPME1, PPP1CC, PPP1R18, PPP1R1B, PPP1R9B, PPP2R5A, PPP2R5E, PPP4C, PRCP, PRPS2, PRSS8, PSMA6, PSMA7, PSMC6, PSMD10, PSMD8, PSMG1, PTPRK, PTX3, PYGL, RAB21, RAB5A, RAB8A, RABGAP1, RANBP2, RAP1A, RAP2C, RAVER1, RCOR1, REEP3, RHOG, ROBO1, RP2, RPA2, RPS2, RPS28, RPSA, RRAS, RRP12, RSRC2, RWDD1, RWDD4, S100A8, SAT2, SCARA5, SDHD, SEPTIN10, SERPINA10, SERPINA11, SF3B5, SFPQ, SHBG, SIPA1, SIRT2, SLC25A10, SLC25A4, SLC3A2, SLC44A1, SMAD4, SMARCC1, SNAP23, SNRNP40, SNX5, SORD, SP3, SPARC, SPC24, SPCS2, SPTBN2, SRC, SRP72, SSC5D, SSH3, SSU72, STAB1, STAG1, STAT3, STK38L, STRN, STT3A, STX12, STX18, STXBP2, SUCLA2, SULT1E1, SUPT6H, SYCE2, TACC1, TAGLN2, TARS3, TBC1D13, TBC1D4, TBL2, TEX264, TGFB1I1, TGM1, TGM2, THTPA, TIMM10, TMEM167A, TNPO3, TOMM20, TOPAZ1, TPD52L1, TRAPPC8, TRIM2, TRIM32, TRIO, TRIP11, TSLIG1, TSNAX, TTC19, TUBA4A, TUSC3, TXNRD1, UBE2A, UBE2O, UBL7, UBLCP1, UBR4, UBXN11, UMPS, UNC45A, USP47, USP9X, VAMP8, VASP, VNN1, VPS26C, VTI1A, WASHC1, WDR12, WTAP, XPO7, YKT6, YTHDC1, ZFP91, ZPR1, ZRANB2

Column: FSB2-39-e70951-s009.xlsx-DS5_9-Unnamed_9
Genes (52): A2M, ADAMTSL4, ADGRE5, ADM, BMP1, C6, CCL14, CD14, CD74, COL11A1, COL5A3, COLEC11, CPN1, CTSL, CTSZ, EFEMP2, EMILIN3, ENPP1, ENPP2, ERAP2, F7, FAP, FBN1, FGL2, FN1, FOLR1, GALT, GBA1, GGH, GNAS, GPLD1, GSN, HSPG2, IDE, ITIH3, LAMB1, MELTF, MFAP5, MMP2, MST1, NPNT, NSUN2, PAPLN, PTX3, S100A8, SERPINA10, SERPINA11, SHBG, SORD, SPARC, SSC5D, TGM2

Column: FSB2-39-e70951-s009.xlsx-DS5_10-Unnamed_11
Genes (870): A2M, A2ML1, ABCB6, ABCC6, ACE2, ACHE, ACP3, ACTG1, ADAM15, ADAM9, ADAMTS1, ADAMTS12, ADAMTS17, ADAMTS19, ADAMTS3, ADAMTS4, ADAMTS5, ADAMTS6, ADAMTS7, ADAMTS9, ADAMTSL1, ADAMTSL4, ADAMTSL5, ADGRE5, ADGRG1, ADGRL1, ADGRL2, ADGRL3, ADISSP, ADM, ADPGK, ADPRH, AGA, AGGF1, AGO2, AGR2, AGRN, AHNAK, AHSG, ALDOA, ALKAL2, ALPL, AMELX, AMH, AMN, ANGPT2, ANGPTL2, ANGPTL4, ANKH, ANPEP, ANXA1, ANXA2, AP3B1, APLN, APOA1, APOA2, APOA4, APOA5, APOB, APOC2, APOC3, APOC4, APOE, APOH, APOL3, APOLD1, APOM, APOO, APP, AREG, ARRDC1, ARRDC4, ARSK, ARTN, ASAH1, ASAP1, ASIP, ATRN, AZGP1, B2M, B3GAT1, BAG6, BDNF, BLOC1S5, BLOC1S6, BMP1, BMP2, BMP4, BMP6, BMP7, BMP8A, BPIFA1, BPIFB1, BPIFC, BTD, C1QBP, C1QL1, C1QL3, C1QL4, C1QTNF1, C1QTNF3, C1QTNF5, C1R, C1RL, C1S, C2, C3, C4A, C9, CA11, CA6, CALR, CALU, CASK, CASP6, CBLN3, CCBE1, CCDC126, CCDC3, CCDC39, CCDC80, CCL11, CCL17, CCL20, CCL25, CCL26, CCL27, CCN1, CCN2, CCN3, CD109, CD14, CD34, CD44, CD46, CD47, CD63, CD74, CD9, CD99, CD99L2, CDNF, CELA1, CELA3B, CEMIP, CES4A, CFAP45, CFB, CFD, CFI, CFP, CGA, CHAD, CHIA, CHID1, CHRD, CHRDL1, CHSY1, CILP2, CKB, CLCF1, CLEC11A, CLSTN1, CLU, CMTM8, CNPY4, CNTF, CNTFR, COL11A1, COL11A2, COL12A1, COL14A1, COL17A1, COL18A1, COL1A1, COL1A2, COL23A1, COL27A1, COL2A1, COL4A1, COL4A2, COL4A3, COL4A4, COL4A5, COL5A1, COL6A2, COL6A6, COL8A2, COL9A2, COMP, COPA, CPA1, CPA4, CPAMD8, CPD, CPE, CPM, CPO, CPQ, CPXM1, CREG1, CRELD2, CRH, CRIM1, CRIPTO, CRISP2, CRISPLD1, CRISPLD2, CRLF1, CRTAP, CRY2, CRYAB, CSF1, CST3, CST6, CST7, CSTA, CTF1, CTSB, CTSC, CTSD, CTSF, CTSH, CTSK, CTSL, CTSO, CTSS, CTSV, CTSZ, CXCL16, CXCL8, CYB5D2, DAG1, DAO, DBP, DCN, DDT, DHRS11, DHRS13, DICER1, DIPK2A, DKK1, DKK2, DKK3, DMKN, DNAAF11, DNAAF2, DNAAF4, DNAH11, DNAJC9, DNASE1, DPCD, DPEP1, DPP4, DPYSL3, DRAXIN, DSC3, ECM1, EDN1, EFEMP2, EFNA1, EGFL7, EGFL8, EGFLAM, ELFN1, ELFN2, ELN, EMID1, EMILIN1, EMILIN2, ENDOU, ENG, ENHO, ENPEP, ENPP1, ENPP2, ENPP3, ENTPD5, ENTPD6, EPPIN, ERAP1, ERAP2, ERBB3, EREG, ERFE, ERO1A, EXT2, F12, F2, F5, F7, F8, FABP5, FAM151B, FAM174C, FAM20A, FAM3A, FAM3C, FASLG, FAU, FBLN1, FBLN2, FBLN5, FBLN7, FBN1, FBN2, FCGRT, FETUB, FGA, FGB, FGF1, FGF10, FGF21, FGF23, FGF9, FGG, FGL1, FIBIN, FJX1, FKBP1A, FKRP, FLRT2, FLRT3, FLT3LG, FN1, FNDC4, FNDC5, FOLR1, FRZB, FSHB, FST, FSTL1, FSTL3, FSTL4, FUCA2, FURIN, FZD10, FZD9, GAL, GALNT1, GARS1, GAS6, GAST, GATD1, GBA1, GDF1, GDF11, GDF15, GDF6, GDF9, GFOD2, GGH, GHR, GIP, GLA, GLB1, GLIPR1, GLIPR2, GNAS, GNPTG, GNRH1, GPC1, GPHA2, GPI, GPLD1, GPRC5A, GPRC5B, GPRC5C, GPX3, GPX7, GRN, GRP, GSN, GUCA2A, GUSB, GZMB, H2BC11, HABP2, HAMP, HAPLN1, HAPLN2, HAPLN3, HAS3, HBEGF, HDGF, HEXD, HFE, HGFAC, HHIP, HHIPL1, HMCN1, HMGB1, HMGB2, HNRNPA2B1, HPSE, HRG, HSD11B1L, HSP90AB1, HSPA4, HSPA8, HSPB6, HSPBP1, HSPG2, HTRA3, HYAL1, IDE, IFI30, IFI35, IFNK, IGF2, IGFALS, IGFBP1, IGFBP2, IGFBP3, IGFBP4, IGFBP5, IGFBP6, IGFBP7, IGFBPL1, IGFL1, IGIP, IGSF10, IHH, IL18, IL18BP, IL1A, IL1RN, IL23A, IL24, IL27, IL33, IL34, IL36RN, IL4I1, IL6, IL6R, IMPG2, INHA, INHBA, INHBB, INHBE, INSL6, ISG15, ITIH4, ITIH5, ITM2B, JAM3, JCHAIN, JHY, KATNIP, KAZALD1, KCP, KIF27, KIT, KITLG, KLK1, KLK10, KLK12, KLK6, KRT10, LAMA1, LAMA3, LAMA5, LAMB1, LAMB2, LAMC1, LAMC2, LAMP2, LCAT, LDLR, LGALS1, LGALS3, LGALS3BP, LGALS9, LGI1, LGI3, LGI4, LGMN, LGR4, LHB, LINGO1, LIPC, LIPG, LIPH, LMAN2, LNPEP, LOXL1, LOXL2, LOXL3, LOXL4, LPL, LPO, LRG1, LRIG1, LRIG2, LRP8, LRRC24, LRRC32, LRRC3B, LRRN1, LRRN2, LTBP1, LTBP3, LTBP4, LUM, LXN, LY96, MANF, MAPT, MASP1, MASP2, MATN2, MATN3, MDK, MELTF, MERTK, METRNL, MFAP2, MFAP5, MFGE8, MGAT4A, MGAT5, MIA, MIF, MINPP1, MMP11, MMP13, MMP14, MMP15, MMP16, MMP17, MMP19, MMP2, MMP24, MMP25, MMP28, MMP9, MMRN2, MOXD1, MSMP, MST1, MTCL1, MTCL2, MTCL3, MYDGF, MZB1, NAGLU, NAMPT, NAPSA, NAXE, NBL1, NDP, NELL2, NENF, NGRN, NHERF1, NID1, NID2, NME5, NME7, NMI, NODAL, NOG, NPB, NPC1, NPC2, NPEPPS, NPFF, NPNT, NPPC, NPY, NRG1, NRG2, NRTN, NSUN2, NTF4, NTN1, NUCB1, NXPE3, NXPH1, NXPH3, NXPH4, OFD1, OLFML2A, OLFML2B, OLFML3, OLR1, ORM1, OTOL1, OVGP1, PAG1, PAM, PAPPA2, PCOLCE, PCSK1, PCSK1N, PCSK6, PCYOX1, PCYOX1L, PDCD6IP, PDGFA, PDGFB, PDGFRL, PDIA3, PDIA4, PECAM1, PGF, PGK1, PGRMC1, PHOSPHO1, PIK3IP1, PINLYP, PIP, PKD2, PKDCC, PLA2G10, PLA2G12B, PLA2G15, PLA2G3, PLA2G6, PLA2G7, PLA2R1, PLAA, PLAT, PLAU, PLBD1, PLBD2, PLOD1, PLOD2, PLOD3, PLTP, PM20D1, PMEL, PODN, POMC, PON2, PON3, PPIA, PPT1, PPT2, PRADC1, PRELP, PRG4, PROC, PROCR, PROM1, PROS1, PROZ, PRRG1, PRRG2, PRRG4, PRSS12, PRSS22, PRSS23, PRSS33, PRSS35, PRSS36, PRSS53, PRXL2A, PSAP, PTGDS, PTGFR, PTGIS, PTN, PXDN, PYCARD, PYY, QPCT, QSOX1, QSOX2, R3HDML, RAB11A, RAB5B, RAG2, RAP1GDS1, RAP2B, RARRES1, RARRES2, RBMX, RBP4, REG3G, RLF, RNASE1, RNASE10, RNASE13, RNASE4, RNASE6, RNASET2, RNH1, RNLS, RNPEP, RSPO3, RTN4RL2, S100A13, S100A14, S100A16, S100A4, S100B, SBSN, SBSPON, SCARA3, SCGB1A1, SCNN1A, SCUBE3, SDC1, SDF2, SELENOP, SELENOS, SEMA3C, SEMA3E, SEMA4D, SERPINA1, SERPINA5, SERPINB1, SERPINB5, SERPINB6, SERPINB8, SERPINB9, SERPINC1, SERPIND1, SERPINE1, SERPINE2, SERPINE3, SERPINF2, SERPING1, SERPINH1, SERPINI1, SF3A2, SFN, SFRP1, SFRP2, SFTPC, SHBG, SLC26A4, SLC2A4, SLC30A3, SLC9A3, SLIT3, SLPI, SMIM20, SMOC1, SMOC2, SMPD1, SMPD3, SMPDL3A, SMPDL3B, SMS, SNAPIN, SNCA, SNX18, SOD3, SORD, SORL1, SPAG6, SPARC, SPATA20, SPATA6, SPINK4, SPINT3, SPOCK1, SPOCK2, SPON1, SPP1, SPX, SRI, ST14, ST3GAL1, ST3GAL2, ST8SIA4, STC1, STC2, STK36, STX2, SULF1, SULF2, SUSD2, SVBP, TAC3, TACSTD2, TAFA3, TBC1D15, TCN2, TCTN1, TF, TFPI, TFPI2, TFRC, TGFB1, TGFB2, TGFB3, TGFBI, TGFBR3, TGM2, THBS1, THBS2, THBS3, THBS4, THEM6, THPO, THSD4, TIMP2, TIMP3, TIMP4, TINAG, TINAGL1, TLL2, TLR3, TMEFF1, TMEM98, TMSB4X, TMX1, TNF, TNFRSF11B, TNFRSF1A, TNFSF12, TNFSF13, TNFSF15, TNXB, TOR2A, TPT1, TRIL, TSKU, TUB, TUFT1, TULP1, TULP2, TULP3, TWSG1, TXN, UMOD, UTP11, UTS2, VANGL1, VASH1, VASN, VCAN, VEGFA, VEGFB, VEGFC, VGF, VLDLR, VWA1, VWA2, VWA7, VWC2, VWCE, VWF, WFDC1, WFDC2, WFDC3, WIF1, WNT10A, WNT11, WNT16, WNT2B, WNT3A, WNT4, WNT5A, WNT5B, WNT6, WNT7A, WNT7B, WNT9A, WWP2, XPNPEP2, XYLT1, XYLT2, YBX1, ZPBP, ZPBP2

Column: FSB2-39-e70951-s009.xlsx-DS5_11-Unnamed_11
Genes (938): A2M, A2ML1, ABCB6, ABCC6, ACE2, ACHE, ACP3, ACTG1, ADAM15, ADAM9, ADAMTS1, ADAMTS10, ADAMTS12, ADAMTS17, ADAMTS19, ADAMTS3, ADAMTS4, ADAMTS5, ADAMTS6, ADAMTS7, ADAMTS9, ADAMTSL1, ADAMTSL4, ADAMTSL5, ADGRE5, ADGRG1, ADGRL1, ADGRL2, ADGRL3, ADISSP, ADM, ADPGK, ADPRH, AGA, AGGF1, AGO2, AGRN, AHNAK, AHSG, ALDOA, ALKAL2, ALPL, AMELX, AMH, AMN, ANGPT1, ANGPTL2, ANGPTL4, ANGPTL6, ANKH, ANPEP, ANXA1, ANXA2, AP3B1, APLN, APOA1, APOA2, APOA4, APOA5, APOB, APOC2, APOC3, APOC4, APOE, APOH, APOL3, APOLD1, APOM, APOO, APP, AREG, ARRDC1, ARRDC4, ARSK, ARTN, ASAH1, ASAP1, ASIP, ATRN, AZGP1, B2M, B3GAT1, BAG6, BDNF, BGLAP, BLOC1S5, BLOC1S6, BMP1, BMP2, BMP3, BMP4, BMP6, BMP7, BMPER, BPIFA1, BPIFB1, BRICD5, BTD, C1QBP, C1QL1, C1QL2, C1QL3, C1QL4, C1QTNF1, C1QTNF3, C1QTNF5, C1R, C1RL, C1S, C2, C3, C4A, C6, C9, CA11, CA6, CALR, CALU, CASK, CASP6, CBLIF, CBLN3, CCBE1, CCDC126, CCDC3, CCDC39, CCDC80, CCL1, CCL11, CCL17, CCL19, CCL20, CCL25, CCL26, CCL27, CCN1, CCN2, CCN3, CD109, CD14, CD274, CD34, CD44, CD46, CD47, CD63, CD74, CD9, CD99, CD99L2, CDNF, CELA1, CELA3B, CEMIP, CES4A, CFAP45, CFAP54, CFB, CFD, CFI, CFP, CGA, CHAD, CHIA, CHID1, CHRD, CHRDL1, CHSY1, CILP2, CKB, CLCF1, CLEC11A, CLSTN1, CLU, CMTM8, CNMD, CNPY4, CNTF, CNTFR, COL10A1, COL11A1, COL11A2, COL12A1, COL14A1, COL17A1, COL18A1, COL1A1, COL1A2, COL23A1, COL27A1, COL2A1, COL4A1, COL4A2, COL4A3, COL4A4, COL4A5, COL5A1, COL5A3, COL6A2, COL6A3, COL8A2, COL9A2, COMP, COPA, CORT, CPA1, CPA4, CPAMD8, CPB1, CPD, CPE, CPM, CPN1, CPO, CPQ, CPXM1, CREG1, CREG2, CRELD2, CRH, CRHBP, CRIM1, CRIPTO, CRISP2, CRISPLD1, CRISPLD2, CRLF1, CRTAP, CRY2, CRYAB, CSF1, CSF2, CST3, CST6, CST7, CSTA, CTF1, CTSB, CTSC, CTSD, CTSF, CTSH, CTSK, CTSL, CTSO, CTSS, CTSV, CTSZ, CUBN, CXCL16, CXCL8, CYB5D2, DAG1, DAO, DBP, DCN, DDT, DHRS11, DHRS13, DICER1, DIPK2A, DKK1, DKK2, DKK3, DMKN, DNAAF11, DNAAF2, DNAAF4, DNAJC9, DNASE1, DPCD, DPEP1, DPP4, DPYSL3, DRAXIN, DSC3, ECM1, EDA, EDN1, EFEMP2, EFNA1, EGFL7, EGFL8, EGFLAM, ELFN1, ELFN2, ELN, EMID1, EMILIN1, EMILIN2, ENDOU, ENG, ENHO, ENPEP, ENPP1, ENPP2, ENPP3, ENTPD5, ENTPD6, EPO, EPPIN, ERAP1, ERAP2, ERBB3, EREG, ERFE, ERO1A, EXT2, F10, F12, F2, F5, F7, F8, FABP5, FAM151B, FAM174C, FAM20A, FAM3A, FAM3C, FASLG, FAU, FBLN1, FBLN2, FBLN5, FBLN7, FBN1, FBN2, FCGRT, FETUB, FGA, FGB, FGF1, FGF10, FGF18, FGF2, FGF21, FGF23, FGF9, FGFBP1, FGG, FGL1, FIBIN, FJX1, FKBP1A, FKRP, FLRT1, FLRT2, FLRT3, FLT3LG, FMOD, FN1, FNDC4, FNDC5, FOLR1, FRZB, FSHB, FST, FSTL1, FSTL3, FSTL4, FUCA2, FURIN, FZD10, FZD9, GAL, GALNT1, GARS1, GAS6, GATD1, GBA1, GDF1, GDF11, GDF15, GDF6, GDF9, GFOD2, GGH, GHR, GIP, GLA, GLB1, GLIPR1, GLIPR1L1, GLIPR2, GNAS, GNPTG, GNRH1, GNRH2, GPC1, GPHA2, GPI, GPLD1, GPRC5A, GPRC5B, GPRC5C, GPX3, GPX7, GRN, GRP, GSN, GUCA2A, GUCA2B, GUSB, GZMB, H2BC11, HABP2, HAMP, HAPLN1, HAS3, HBEGF, HDGF, HEXD, HFE, HGFAC, HHIP, HHIPL1, HHIPL2, HMCN1, HMGB1, HMGB2, HNRNPA2B1, HPSE, HRG, HSD11B1L, HSP90AB1, HSPA4, HSPA8, HSPB6, HSPBP1, HSPG2, HTRA1, HTRA3, HYAL1, IDE, IFI30, IFI35, IGF2, IGFALS, IGFBP1, IGFBP2, IGFBP3, IGFBP4, IGFBP5, IGFBP6, IGFBP7, IGFL1, IGIP, IGSF10, IHH, IL18, IL18BP, IL1A, IL1RN, IL23A, IL24, IL25, IL27, IL33, IL34, IL36RN, IL4I1, IL6, IL6R, IMPG2, INHA, INHBA, INHBB, INHBE, INSL6, ISG15, ITIH2, ITIH4, ITIH5, ITM2B, JAM3, JCHAIN, JHY, KATNIP, KAZALD1, KCNMA1, KCP, KIF27, KIT, KITLG, KLK1, KLK10, KLK11, KLK12, KLK6, KNG1, KRT10, LAMA1, LAMA2, LAMA3, LAMA5, LAMB1, LAMB2, LAMC1, LAMC2, LAMP2, LCAT, LCN2, LDLR, LGALS1, LGALS3, LGALS3BP, LGALS9, LGI1, LGI3, LGI4, LGMN, LGR4, LHB, LINGO1, LINGO3, LIPC, LIPG, LIPH, LMAN2, LNPEP, LOXL1, LOXL2, LOXL3, LOXL4, LPL, LRG1, LRIG1, LRIG2, LRP8, LRRC24, LRRC32, LRRC3B, LRRN1, LRRN2, LTB, LTBP1, LTBP3, LTBP4, LTF, LUM, LXN, LY96, MANF, MAPT, MASP1, MASP2, MATN1, MATN2, MATN3, MBL2, MDK, MELTF, MERTK, METRN, METRNL, MFAP2, MFAP4, MFAP5, MFGE8, MGAT4A, MGAT5, MIA, MIF, MINPP1, MMP11, MMP13, MMP14, MMP15, MMP16, MMP17, MMP19, MMP2, MMP24, MMP25, MMP28, MMP9, MMRN2, MOXD1, MR1, MSMP, MST1, MTCL1, MTCL2, MTCL3, MUSTN1, MYDGF, MZB1, NAGLU, NAMPT, NAPSA, NAXE, NBL1, NDNF, NELL2, NENF, NGRN, NHERF1, NID1, NID2, NME5, NME7, NMI, NOG, NOTUM, NPB, NPC1, NPC2, NPEPPS, NPFF, NPNT, NPPB, NPY, NRG1, NRG2, NRTN, NSUN2, NTF4, NTN1, NTN3, NTS, NUCB1, NXPE3, NXPH1, NXPH3, NXPH4, OFD1, OGN, OIT3, OLFML2A, OLFML2B, OLFML3, OLR1, ORM1, OTOL1, OVGP1, PAG1, PAM, PAPPA2, PCOLCE, PCSK1, PCSK1N, PCSK6, PCYOX1, PCYOX1L, PDCD6IP, PDGFA, PDGFB, PDGFRL, PDIA3, PDIA4, PECAM1, PGF, PGK1, PGLYRP1, PGRMC1, PHOSPHO1, PI15, PIK3IP1, PINLYP, PIP, PKD2, PKDCC, PLA2G10, PLA2G12B, PLA2G15, PLA2G1B, PLA2G3, PLA2G6, PLA2G7, PLA2R1, PLAA, PLAC9, PLAT, PLAU, PLBD1, PLBD2, PLG, PLOD1, PLOD2, PLOD3, PLTP, PM20D1, PMEL, PNLIP, PODN, POMC, PON2, PON3, PPIA, PPT1, PPT2, PRADC1, PRELP, PRG4, PROC, PROCR, PROM1, PROM2, PROS1, PROZ, PRRG1, PRRG2, PRRG4, PRSS12, PRSS2, PRSS22, PRSS23, PRSS33, PRSS35, PRSS36, PRSS53, PRXL2A, PSAP, PTGDS, PTGFR, PTGIS, PTN, PXDN, PYCARD, PYY, QPCT, QSOX1, QSOX2, R3HDML, RAB11A, RAB5B, RAET1G, RAP1GDS1, RAP2B, RARRES1, RARRES2, RBMX, RBP4, REG3G, RELN, RLF, RNASE1, RNASE10, RNASE13, RNASE4, RNASE6, RNASET2, RNH1, RNLS, RNPEP, RSPO3, RTN4RL2, S100A13, S100A14, S100A16, S100A4, S100B, SAA4, SBSN, SBSPON, SCGB1A1, SCGN, SCNN1A, SCUBE1, SCUBE3, SDC1, SDF2, SELENOP, SELENOS, SEMA3C, SEMA3E, SEMA4D, SERPINA1, SERPINA5, SERPINB1, SERPINB5, SERPINB6, SERPINB8, SERPINB9, SERPINC1, SERPIND1, SERPINE1, SERPINE2, SERPINE3, SERPINF1, SERPINF2, SERPING1, SERPINH1, SERPINI1, SF3A2, SFN, SFRP1, SFRP2, SFTPC, SHBG, SLC26A4, SLC2A4, SLC30A3, SLC9A3, SLIT2, SLIT3, SMIM20, SMOC2, SMPD1, SMPD3, SMPDL3A, SMPDL3B, SMS, SNAPIN, SNCA, SNX18, SOD3, SORD, SORL1, SOST, SOSTDC1, SPAG6, SPARC, SPATA20, SPATA6, SPINK1, SPINK4, SPINT3, SPOCK1, SPOCK2, SPON1, SPP1, SPP2, SPX, SRI, ST14, ST3GAL1, ST3GAL2, ST8SIA4, STC1, STC2, STK36, STX2, SULF1, SULF2, SUSD2, SVBP, TAC3, TACSTD2, TAFA3, TAFA5, TBC1D15, TCN2, TCTN1, TEK, TF, TFPI, TFPI2, TFRC, TGFA, TGFB1, TGFB2, TGFB3, TGFBI, TGFBR3, TGM2, THBS1, THBS2, THBS3, THBS4, THEM6, THPO, THSD4, TIMP2, TIMP3, TIMP4, TINAG, TINAGL1, TLL1, TLR3, TMEFF1, TMEM98, TMSB4X, TMX1, TNC, TNF, TNFAIP6, TNFRSF11B, TNFRSF1A, TNFSF10, TNFSF12, TNFSF13, TNFSF15, TNXB, TOR2A, TPT1, TRIL, TSHB, TSKU, TUB, TUFT1, TULP1, TULP2, TULP3, TWSG1, TXN, UTP11, UTS2, VANGL1, VASH1, VASN, VCAN, VEGFA, VEGFB, VEGFC, VGF, VLDLR, VWA1, VWA2, VWA7, VWC2, VWCE, VWF, WFDC1, WFDC2, WFDC3, WIF1, WNT10A, WNT11, WNT16, WNT2, WNT2B, WNT3, WNT3A, WNT4, WNT5A, WNT5B, WNT6, WNT7A, WNT7B, WWP2, XPNPEP2, XYLT1, XYLT2, YBX1, ZBED3, ZP3
